Paper: PMC6016882
Gene lists read by software from the paper's tables and supplementary files (Rummagene). Names were converted to human gene symbols, whatever the organism studied; row order is not kept.

Column: 10020_2018_31_MOESM1_ESM.docx-0-gene1
Caption: Illumina HumanOmniExpress-**1**  Top interactions from W-Z discovery set interaction test compared with simple logistic linear interaction test (brute force epistasis). Description: SNP1 and SNP2 are the two SNP candidates of a pair from the discovery population belonging to chromosomes denote by Chr1 and Chr2; gene1 and gene2 are the corresponding genes annotated to SNP1 and SNP2, respectively. W-Z P value is Wellek Ziegler test p-value. (DOCX 22 kb)
Genes (18): ABHD5 ACVR2A AGTPBP1 BARX1 COPS9 CRISPLD1 EFR3B GJB5 GRIA2 HABP2 IP6K3 MAN2A1 MCAM MROH9 OR6B3 PI15 PRELID2 SLC13A1

Column: 10020_2018_31_MOESM1_ESM.docx-0-gene2
Genes (13): CCL23 CDC37L1 CDKN3 CSMD1 MACROD2 OLFML2B OTOR PPFIBP1 ST8SIA2 TRPC6 XRCC1 ZFAND3 ZNF575

Column: 10020_2018_31_MOESM2_ESM.docx-0-Unnamed_1
Caption: Illumina HumanOmniExpress-1**2**  Top interactions from W-Z case-only test in confirmation set. Description: SNP1 and SNP2 are the two corresponding SNP candidates of a pair from the case-only population belonging to chromosomes denote by Chr1 and Chr2; gene1 and gene2 are the corresponding genes annotated to SNP1 and SNP2, respectively. W-Z P value is Wellek Ziegler case-only test p-value; BP is base pair. (DOCX 21 kb)
Genes (13): ASTN2 COX18 CSMD1 DDHD1 DSEL GALNT17 LRATD2 NOVA1 PLCB1 PTPRD RBFOX1 RUNX1 TENM2

Column: 10020_2018_31_MOESM2_ESM.docx-0-Gene1
Genes (14): BUB3 CMYA5 CNTNAP2 ERBB4 ERC2 GRM4 KCNAB2 KLHL29 MTF1 RAPGEF2 RBFOX1 SATB1 SGCZ TTL

Column: 10020_2018_31_MOESM3_ESM.docx-0-gene1
Caption: CASSI and INTERSNP were employed to explore curated genome-wide interaction on a set of 24**3**  Top interactions from W-Z interaction test on the replication set. Description: SNP1 and SNP2 are the two SNP candidates of a pair from the replication set population belonging to chromosomes denote by Chr1 and Chr2; gene1 and gene2 are the corresponding genes annotated to SNP1 and SNP2, respectively. W-Z P value is Wellek Ziegler case-control test p-value; BP is base pair. (DOCX 22 kb)
Genes (19): COL9A1 DTNBP1 ERBB4 FBXL17 FHIT HTR1B IRX1 NELL1 NKAIN2 NSUN2 PLXDC2 PTPRD RAP2B RIMS1 ROBO2 SOX11 TCERG1L TSNARE1 UHRF2

Column: 10020_2018_31_MOESM3_ESM.docx-0-gene2
Genes (15): AUTS2 CDRT4 DHX35 FBLN1 ISX LDLRAD3 MAGI2 MN1 MYO16 NXPH1 PTPRD RAB11FIP2 RBFOX1 SNAP91 TMEM135

Column: 10020_2018_31_MOESM4_ESM.docx-0-gene1
Caption: of the 5000 most significantly associated SNPs from the single marker tests (P = 2.**4**)  Overlapped interactions from INTERSNP and CASSI W-Z interaction tests on discovery set. Description: SNP1 and SNP2 are the two SNP candidates of a pair from the discovery set population belonging to chromosomes denote by Chr1 and Chr2; gene1 and gene2 are the corresponding genes annotated to SNP1(s) and SNP2(s), respectively. W-Z P value is Wellek Ziegler case-control test p-value from CASSI and INTERSNP P value is full log-linear test p-value from INTERSNP; BP is base pair. IN: INTERSNP; CAS: CASSI. (DOCX 22 kb)
Genes (11): AJAP1 CRIM1 CSMD1 GALNT14 GRK5 GRM7 LRP1B NXPH1 PTPRD ST6GALNAC3 TCP11L1

Column: 10020_2018_31_MOESM4_ESM.docx-0-gene2
Genes (9): CLYBL CSMD1 CSMD3 FRMD4A GPC5 HACE1 LRP1B MACROD2 PLCB1

Column: 10020_2018_Article_31.nxml--Unnamed_0
Caption: Next, we evaluated W-Z interactions by CASSI in the case-control replication set consisting 8.**2**  Summary results for identified risk loci pair overlapsGene2CRYL1PREX1RORAC14orf177TMC2LOC647259PTPRDHS6ST3FAM19A1LOC392301LOC729802KSR2FRMD4ACDH13TOM1L1
Genes (12): AUTS2 BNC2 CNTN4 CSMD1 DAOA ERBB4 ETNK1 KHDRBS3 MAN1A1 PRKN SETBP1 TNC

Column: 10020_2018_Article_31.nxml--Unnamed_2
Genes (11): CDH13 CRYL1 FRMD4A HS6ST3 KSR2 PREX1 PTPRD RORA TAFA1 TMC2 TOM1L1
